Gene lists read by software from the paper's tables and supplementary files (Rummagene). Names were converted to human gene symbols, whatever the organism studied; row order is not kept.

Genes (13): DHRSX ST6GALNAC3 FAF1 XPO1 CDK14 BRWD3 RPL7A MYCBP2 UBE2G1 MPPED2 FARP1 PINK1 SSBP3
Column: Suppl_TableS1.docx-0-Gene_Symbol

Paper: PMC10825292
